Gene lists read by software from the paper's tables and supplementary files (Rummagene). Names were converted to human gene symbols, whatever the organism studied; row order is not kept.

Genes (30): PILRA, SAXO2, CLEC4A, ASIC4, REM2, ABHD1, ACY1, TXNRD3, RAB40AL, FAM78B, C11orf91, SAXO4, NKX6-2, TNFRSF6B, TEKT3, PSPN, BCL2A1, SLAMF9, COXFA4L2, CRB3, NPIPB4, FAM221A, SOAT2, CPSF4L, NANOS3, IL17C, PYGM, SPATA4, FFAR4, H2AC21
Column: JCMM-25-6304-s001.docx-2-Gene_name
Caption: Primers used for cloning into different plasmids are listed in Table **S1**  Supplementary Material  Click here for additional data file

Genes (35): COASY, KHDRBS1, HNRNPK, KLHDC9, CXCL16, PNKP, WIPF1, LAPTM4A, API5, ANXA11, WWP2, IRF2BP2, PIK3R2, GRB2, KCNAB2, SMARCC1, SF3B4, QKI, PAK4, ISG20, RBM42, HTATIP2, VCL, CRK, ACOX1, DDX6, ZNF207, RTCA, SORBS1, CDCA3, ADAT3, MBP, HNRNPD, C1QTNF5, POGZ
Column: JCMM-25-6304.nxml--Target_symbol
Caption: and modulations in protein expression levels under different conditions. To identify novel targets for CPPED**1**  CPPED1‐interacting proteins obtained by human proteome microarray. Above‐threshold interactions are listed in order of highest to lowest binding affinity with CPPED1C1QTNF5DDX6SORBS1WIPF1CRKPOGZRBM42PAK4GRB2VCLKCNAB2QKICDCA3PNKPMBPISG20ADAT3SF3B4NAT6PIK3R2API5RTCAWWP2CXCL16IRF2BP2ACOX1KHDRBS1COASYHNRNPKHNRNPDKLHDC9ZNF207ANXA11LAPTM4ASMARCC1HTATIP2

Paper: PMC8366450
